Paper: PMC12197791
Source: Rummagene, which extracts columns of genes from supplementary tables. Genes are given as human symbols even where the study used another organism, and not in the table's order.

Column: toxics-13-00480.nxml-Table_1-Gene
Genes (30): NTRK1, GSK3B, PRKCA, PIK3CD, PTGS2, SYK, BRAF, FYN, MAPK14, SRC, LYN, KDR, ABL1, PGR, ERBB2, EGFR, NR3C1, MMP9, KIT, PIK3CA, PRKACA, JAK2, CASP3, NFKB1, ICAM1, MAPK8, PARP1, MTOR, PIK3CG, IGF1R
